Paper: PMC9868479
Gene lists read by software from the paper's tables and supplementary files (Rummagene). Names were converted to human gene symbols, whatever the organism studied; row order is not kept.

Column: main.nxml--Start_atom; main.nxml--Vertex
Caption: the molecular dynamics software, Avogadro version 1.2.0. The simulation results are shown in Tables 2–**7**  Angle properties of isooctaneC1C2C3C4C5C6C7C8
Genes (6): C7 C4A C6 C2 C5 C3
